Source: Rummagene, which extracts columns of genes from supplementary tables. Genes are given as human symbols even where the study used another organism, and not in the table's order.

Genes (38): APC, ASXL1, BCORL1, CEBPA, CSF3R, DNMT3A, DNMT3B, EP300, EZH2, FLT3, IDH1, IDH2, INPP5D, JAK2, JAK3, KRAS, NOTCH1, NPM1, NRAS, PDS5B, RAD21, RUNX1, SALL4, SF3A1, SF3B1, SMC3, SMG1, SRSF2, STAG1, STAG2, TET1, TET2, TP53, TRIM24, TSC1, TYK2, U2AF1, WT1
Column: media-2.xlsx-Supp_Table_01_VAF-Gene
Caption: primary samples, and neither was differentially enriched for common AML mutations (Supplemental Figure S1D, **Supplemental Table 01**)

Genes (224): ABCA6, ABCB10, ABCC1, ABCD1, ADAM12, ADAP2, ADGRG6, AFAP1L2, AGAP2, AGMO, ALKBH8, AMZ1, AP1S2, APBA1, APOE, ARPIN, ASGR2, ASPHD1, ATP6V0A2, ATP8B2, B3GNT7, BCL2L11, BLNK, BMPR1B, BORCS8, C1QA, C4orf50, CALN1, CARMIL2, CAV1, CBX2, CCNE1, CD101, CD164, CD24, CDC37, CDC50A, CDK2AP1, CFI, CHD9, CHLSN, CHRM3, CIMAP1B, CLC, CLEC4C, CLNK, CMIP, CNTNAP3, COA6, COPS7A, COTL1, COX11, CR2, CRIP3, CSTF2T, CXCL11, CXCL16, CYBB, CYP4F3, DCUN1D4, DEAF1, DIS3, DNAH3, DNMT3B, DTWD2, EEF1A2, EIF3K, EIF4E2, ELK3, ELN, ENAM, ENTREP2, FAM81A, FBLN1, FER1L6, FGD2, FN1, FTL, GALR2, GATM, GNB2, GPC6, GPNMB, GPR137B, GRPEL1, GSK3B, HDAC3, HDAC4, HHLA2, HK3, HOPX, HS6ST1, HSPBAP1, HTR7, IGSF6, IGSF9B, IL10RB, IL13RA1, IL1A, IL32, IMPDH1, INKA1, ISM1, JCHAIN, KANK3, KCNIP1, KCNK10, KCNK13, KIF17, KLHL29, KLHL33, KLRG1, KMO, L3HYPDH, LCT, LDLRAD2, LMBR1, LNX2, LRRK2, LSAMP, LTF, LYST, LYZ, MACC1, MAD1L1, MAN1A2, MAP7, MARCHF1, MFSD2A, MINK1, MLX, MS4A4E, MSI2, MSL1, MTF2, MUC4, MYCN, MYLK2, NAIP, NFYC, NLRC3, NLRC4, NRCAM, NXN, OR2L13, OXCT2, PABPC4, PEX13, PLBD1, PLEKHH1, PRRT3, PRTG, PSENEN, PTPN4, PTPRO, RAD17, RBM42, RBPMS, REST, RGL3, RGPD6, RORC, RSAD2, RUBCNL, SAMHD1, SCPEP1, SEPTIN6, SERPINB10, SERPINI2, SHD, SHISA8, SLC12A3, SLC12A9, SLC15A3, SLC2A3, SLC75A1, SLC7A8, SLC8A3, SMAP2, SMIM24, SNX18, SP6, SRGAP1, SRGAP2, SSBP2, ST14, STAU2, STT3B, TAGLN, TDRD7, TET1, TGFBI, THBS4, THSD1, THSD7A, TLDC2, TMEM67, TNC, TNFRSF18, TOX, TPSB2, TPSD1, TYMP, UGCG, UNC5A, UNC93B1, UQCRHL, VCAN, VSTM2L, VWF, WNT8A, XKR3, ZBED3, ZBTB20, ZBTB7B, ZDHHC7, ZFPM2, ZGLP1, ZNF208, ZNF436, ZNF443, ZNF664, ZNF683, ZNF727
Column: media-2.xlsx-Supp_Table_04_Classifier_Genes-Unnamed_0
Caption: primary samples, and neither was differentially enriched for common AML mutations (Supplemental Figure S1D, **Supplemental Table 01**)

Genes (225): ABCA6, ABCB10, ABCC1, ABCD1, ADAM12, ADAP2, ADGRG6, AFAP1L2, AGAP2, AGMO, ALKBH8, AMZ1, AP1S2, APBA1, APOE, ARPIN, ASGR2, ASPHD1, ATP6V0A2, ATP8B2, B3GNT7, BCL2L11, BLNK, BMPR1B, BORCS8, C1QA, C4orf50, CALN1, CARMIL2, CAV1, CBX2, CCNE1, CD101, CD164, CD24, CDC37, CDC50A, CDK2AP1, CFI, CHD9, CHLSN, CHRM3, CIMAP1B, CLC, CLEC4C, CLNK, CMIP, CNTNAP3, COA6, COPS7A, COTL1, COX11, CR2, CRIP3, CSTF2T, CXCL11, CXCL16, CYBB, CYP4F3, DCUN1D4, DEAF1, DIS3, DNAH3, DNMT3B, DTWD2, EEF1A2, EIF3K, EIF4E2, ELK3, ELN, ENAM, ENTREP2, FAM81A, FBLN1, FER1L6, FGD2, FN1, FTL, GALR2, GATM, GNB2, GPC6, GPNMB, GPR137B, GRPEL1, GSK3B, HDAC3, HDAC4, HHLA2, HK3, HOPX, HS6ST1, HSPBAP1, HTR7, IGSF6, IGSF9B, IL10RB, IL13RA1, IL1A, IL32, IMPDH1, INKA1, ISM1, JCHAIN, KANK3, KCNIP1, KCNK10, KCNK13, KIF17, KLHL29, KLHL33, KLRG1, KMO, L3HYPDH, LCT, LDLRAD2, LMBR1, LNX2, LRRK2, LSAMP, LTF, LYST, LYZ, MACC1, MAD1L1, MAN1A2, MAP7, MARCHF1, MFSD2A, MINK1, MLX, MS4A4E, MSI2, MSL1, MTF2, MUC4, MYCN, MYLK2, NAIP, NFYC, NLRC3, NLRC4, NRCAM, NXN, OR2L13, OXCT2, PABPC4, PEX13, PLBD1, PLEKHH1, PRRT3, PRTG, PSENEN, PTPN4, PTPRO, RAD17, RBM42, RBPMS, REST, RFLNA, RGL3, RGPD6, RORC, RSAD2, RUBCNL, SAMHD1, SCPEP1, SEPTIN6, SERPINB10, SERPINI2, SHD, SHISA8, SLC12A3, SLC12A9, SLC15A3, SLC2A3, SLC75A1, SLC7A8, SLC8A3, SMAP2, SMIM24, SNX18, SP6, SRGAP1, SRGAP2, SSBP2, ST14, STAU2, STT3B, TAGLN, TDRD7, TET1, TGFBI, THBS4, THSD1, THSD7A, TLDC2, TMEM67, TNC, TNFRSF18, TOX, TPSB2, TPSD1, TYMP, UGCG, UNC5A, UNC93B1, UQCRHL, VCAN, VSTM2L, VWF, WNT8A, XKR3, ZBED3, ZBTB20, ZBTB7B, ZDHHC7, ZFPM2, ZGLP1, ZNF208, ZNF436, ZNF443, ZNF664, ZNF683, ZNF727
Column: media-2.xlsx-Supp_Table_04_Classifier_Genes-ensembl
Caption: primary samples, and neither was differentially enriched for common AML mutations (Supplemental Figure S1D, **Supplemental Table 01**)

Paper: PMC10153188
